Paper: PMC8633230
Gene lists read by software from the paper's tables and supplementary files (Rummagene). Names were converted to human gene symbols, whatever the organism studied; row order is not kept.

Column: CAM4-10-8693-s001.docx-0-ID
Caption: analysis to select prognostic regulators from these DEGs, and 41 mRNAs were identified (Table **S1**)  Table S1  Click here for additional data file
Genes (40): ABCE1, ADM, ANKRD22, ANLN, AREG, CCDC43, CCL22, CCR4, CCR7, CD5, CTSG, CXCL8, DARS1, ENO1, FAT1, GPI, IARS1, IER3, IPO5, ISCA1, KLHL2, LTB, MIMS1, MTHFD1L, NTMT1, PDGFA, PFKP, PGK1, PRPF4, PTP4A1, RPE, SECTM1, SH2D3C, SNAPC1, SRP72, STK17A, SUN1, TMEM106B, TPSAB1, UTP4

Column: CAM4-10-8693-s002.docx-0-node_name
Caption: genes, PGK1, GPI, and RPE, which had the top three highest degree values (Table **S2**)  Table S2  Click here for additional data file
Genes (12): CCDC43, CCL22, CCR7, CTSG, GPI, IARS1, IER3, KLHL2, NTMT1, PGK1, RPE, SUN1
